Gene lists read by software from the paper's tables and supplementary files (Rummagene). Names were converted to human gene symbols, whatever the organism studied; row order is not kept.

Genes (242): ABCD3 ABCF1 ACADVL ACBD5 AKAP17A ALYREF ANXA7 AP2M1 AP3D1 APEX1 ATP1A1 ATP5F1B ATP5F1C ATP5PB BRIX1 BSG C11orf98 CACYBP CAPG CAPZA1 CCDC43 CCT4 CCT6A CCT7 CDC37 CDC42 CHCHD3 CHD1 CHD4 CHD7 CKAP4 CMBL CNBP COX4I1 COX6C CSE1L CWC22 CYB5B CYB5R1 CYB5R3 CYCS DDT DDX3X DDX5 DDX50 DEK DKC1 DNAJA2 DNAJC7 DNM1L ECHS1 EDF1 EEF1G EIF2S3 EIF3B EIF3D EIF3H EIF4A3 EIF4B ETFB EWSR1 FAR1 FARSB FH FKBP3 FKBP4 FUBP1 GCN1 GIGYF2 GNL3 GOLGA3 GOT1 GOT2 GPATCH4 GSTO1 H1-10 H3-3B H4C1 HADH HADHA HDAC1 HDGF HNRNPA2B1 HNRNPA3 HNRNPAB HNRNPK HNRNPL HNRNPM HPD HPRT1 HSP90AA1 HSP90AB1 HSPA1B HSPA8 HUWE1 IFITM3 ILF2 ILF3 KARS1 KHDRBS1 KLF13 LARP1 LASP1 LBR LMAN2 LONP1 MACF1 MAP2K2 MATR3 MCM5 METAP2 MOB1A MRPL47 MTHFD1 MTHFD1L MYBBP1A NONO NPEPPS NSFL1C PAICS PARP1 PDCD6 PDHA1 PEX19 PEX2 PEX3 PHB2 PNN PPP2R5D PPP5C PRDX4 PRMT5 PRSS56 PSAT1 PSIP1 PSMA1 PSMA4 PSMB5 PSMB7 PSMC1 PSMC2 PSMC5 PSMD1 PSMD2 PSMD4 PTBP1 PTPN1 PYM1 RAB11B RAB14 RAB1A RAB9A RAC1 RAP1B RBM12B RDX RPL10A RPL13 RPL13A RPL14 RPL15 RPL17 RPL18 RPL18A RPL19 RPL21 RPL23 RPL27A RPL28 RPL29 RPL31 RPL32 RPL34 RPL35 RPL35A RPL37A RPL4 RPL6 RPL7 RPL8 RPL9 RPN1 RPS11 RPS12 RPS14 RPS15A RPS2 RPS20 RPS21 RPS23 RPS24 RPS26 RPS27 RPS29 RPS7 RPS9 RTN4 RUVBL2 SARNP SCAF4 SDHA SF3A1 SF3B1 SFPQ SGTA SHMT2 SLC16A3 SLC25A6 SNRPC SNRPD1 SNRPD2 SPEN SPTBN1 SSB ST13 STIP1 STK3 STUB1 SUGT1 SUPT16H SYNE1 TARDBP TCEA1 TCERG1 TECR TFAP2A THOC2 TMEM263 TOMM22 TOMM70 TP53BP1 TXNRD1 USP14 VAC14 VAPA VARS1 VDAC1 WDR1 XPO5 YWHAG ZC3HAV1 ZCCHC10
Column: 42003_2022_3377_MOESM3_ESM.xlsx-a-Gene_names
Caption: a Schematic view of the PUP-IT design to identify PEX2/**1**  Supplementary Data 1

Genes (285): ABCD3 ABCF1 ACADVL AHCY AIFM1 AIMP1 ALDH18A1 ALDH7A1 ALYREF ANXA7 AP2M1 AP3D1 APEX1 API5 ARF1 ARF4 ASPH ASS1 ATP1A1 ATP5F1B ATP5F1C BRIX1 BSG BTF3L4 C11orf98 CAP1 CAPRIN1 CAPZA1 CCT4 CCT6A CCT7 CHCHD3 CHD1 CHD4 CISD1 CKAP4 CMBL CNBP COPG1 COX4I1 COX6C CPNE3 CS CSE1L CYB5B CYB5R1 CYC1 DAZAP1 DDB1 DDX17 DDX21 DDX39B DDX3X DDX5 DEK DHX15 DKC1 DNAJA2 DNM1L ECHS1 EDF1 EEF1G EIF2S3 EIF3B EIF3D EIF3H EIF3L EIF4A3 EPRS1 EPS8L2 ETFB EWSR1 FH FKBP4 FUBP1 GALNT2 GCN1 GMPS GNL3 GOT2 GPATCH4 GSTO1 H1-10 H3-3B H4C1 HADH HADHA HAT1 HCCS HDGF HNRNPA2B1 HNRNPA3 HNRNPAB HNRNPDL HNRNPH1 HNRNPK HNRNPL HNRNPM HNRNPR HPD HPRT1 HSD17B4 HSP90AA1 HSP90AB1 HUWE1 IARS1 IFITM3 ILF2 ILF3 IPO5 IPO7 KARS1 KHDRBS1 KPNB1 LARP1 LBR LMAN2 LMNB1 LONP1 MACF1 MAGED2 MAT2A MATR3 MCM4 MCM5 MCM6 MCM7 METAP2 MOB1A MTA2 MTDH MTHFD1 MYBBP1A MYO1E NDUFA9 NONO NPEPPS OXCT1 PAICS PARP1 PDCD6 PEX10 PEX19 PFKL PFKM PFN1 PHB2 PKN2 POR PPIA PPP1CA PPP2CA PPP5C PRDX4 PRMT1 PRMT5 PRPF19 PRPS1 PRSS56 PSAT1 PSIP1 PSMA1 PSMA4 PSMB1 PSMB5 PSMC2 PSMC5 PSMD1 PSMD2 PSMD4 PSME1 PTBP1 PTPN1 PYM1 RAB11B RAB1A RAB6A RAB7A RAB9A RAC1 RAP1B RARS1 RNPEP RPL10A RPL13 RPL13A RPL14 RPL15 RPL17 RPL18 RPL18A RPL21 RPL23 RPL23A RPL26 RPL27A RPL28 RPL32 RPL34 RPL35 RPL35A RPL37A RPL4 RPL6 RPL7 RPL7A RPL8 RPL9 RPN1 RPS10 RPS11 RPS12 RPS14 RPS15A RPS16 RPS2 RPS20 RPS21 RPS23 RPS24 RPS3A RPS4X RPS7 RPS9 RTN4 RUVBL2 SARNP SCAF4 SDHA SF3B1 SF3B3 SFPQ SFXN1 SHMT2 SLC25A6 SLC7A5 SLIRP SNRPA1 SNRPC SNRPD1 SNRPD2 SOAT1 SPEN SPTBN1 SRP14 SSB SSBP1 ST13 STIP1 STK3 STUB1 SUPT16H TALDO1 TARDBP TCEA1 TCERG1 TECR TFRC THOC2 TIMM44 TMED9 TMEM263 TMPO TNPO1 TOMM22 TOMM70 TRIM28 TRIP13 TSLIG3B TUFM TXNRD1 UBA2 UBE2V2 UPF1 USP14 VAC14 VAPA VDAC1 VDAC2 WDR1 WDR44 YWHAG YWHAH ZC3HAV1 ZCCHC10
Column: 42003_2022_3377_MOESM3_ESM.xlsx-b-Gene_names
Caption: a Schematic view of the PUP-IT design to identify PEX2/**1**  Supplementary Data 1

Genes (172): ABCD3 ABCF2 ACADVL AIFM1 AP3D1 ARF4 ATP5F1B ATP5PD BAX BCL2L13 BRD2 BRIX1 BSG C11orf98 CAPG CAPRIN1 CAST CCT4 CCT6A CCT7 CDC42 CHCHD3 CHD4 CHD9 CISD1 CNBP CS CYB5B CYB5R1 CYC1 CYCS DDAH1 DDX3X DHX9 DNAJA2 DNAJC7 DNM1L ECHS1 EEF1G EFHD2 EIF2S3 EIF3B EIF4B EPS8L2 ETFB EXD2 FAF2 FAM50A FH FKBP3 FLNB GCN1 GLUD1 GMPS GNG12 GNL3 GPATCH4 H4C1 HAT1 HDGFL2 HK2 HNRNPA3 HNRNPK HNRNPL HNRNPM HPD HPRT1 HSD17B10 HSP90AA1 HSP90AB1 HSPH1 HUWE1 ILF2 IMPDH2 IPO5 KARS1 KHDRBS1 LMAN2 LMNB1 LONP1 MAGED2 MATR3 MAVS MCM4 MCM7 METAP2 MFN1 MFN2 MOB1A MTA2 MTHFD1L MYBBP1A MYL12A NNMT NPEPPS NT5C3A OCIAD1 OLA1 OXCT1 PAICS PDCD4 PDCD6 PEX12 PEX19 PFN1 PHB1 PIR POR PPP1CA PPP2R5D PRPF19 PRSS56 PSAT1 PSIP1 PSMA2 PSMA4 PSMC1 PSMC2 PSMD4 PTBP1 PTPN1 RAB10 RAB1A RAB7A RAB9A RAP1B RBM12B RDX RMDN3 RNH1 RPL13A RPL15 RPL18A RPL21 RPL31 RPL6 RPL7 RPL8 RPN1 RPS10 RPS16 RPS21 RPS24 RPS7 RSL1D1 SDHA SFPQ SLC16A3 SLC25A1 SLC25A6 SPEN SRP14 SSB STIP1 STUB1 SUGT1 TARDBP TMEM263 TNFAIP2 TOMM22 TOMM70 TRABD TSN TUFM TXNRD1 UPF1 VAC14 VAPA XPO1 YARS1 YWHAG ZC3HAV1
Column: 42003_2022_3377_MOESM3_ESM.xlsx-c-Gene_names
Caption: a Schematic view of the PUP-IT design to identify PEX2/**1**  Supplementary Data 1

Paper: PMC9076876
